Paper: PMC11256464
Source: Rummagene, which extracts columns of genes from supplementary tables. Genes are given as human symbols even where the study used another organism, and not in the table's order.

Column: 13059_2024_3318_MOESM2_ESM.xlsx-Table_S6-Table_S6_Our_curated_cisplatin_resistance_genes_extracted_from_the_results_of_published_papers_see_Figure_3_and_Additional_file_2_Figure_S8
Genes (86): GJA1 MAPK8IP2 ATP7B CASP8 EPHB2 MAD2L2 PTEN CAV1 MCAT MAPK9 NFKB1 VIM POLD1 BRCA1 HSP90AA1 HSP90AB1 TP63 DYRK1B TP53 NFKB2 ERCC1 ATP7A FANCA IGF1R FOS CRTAP FANCG TMEM205 POLH ABCC2 WNT5A GCLC ERBB2 BRCA2 NOX4 UGCG KDM1A ESR1 BAX MLH1 BCL2L1 FAS STAT3 GREB1 CPN1 BLM BCL2 PIK3CA MAPK1 CYTIP ERBB3 CUX1 PIK3CB REV3L MAPK6 RAB8A CDK4 ADM IFT25 HSPB6 TYMS MSH2 SYCE1L SETD2 SLC31A1 AKT1 TUBA1A HSPB1 GSR CREB1 BIRC5 RAB7A MAPK3 ATF3 IGF1 PDGFRB TXNDC17 ROR2 HSPA5 VCAM1 PTK2 CLU XAF1 NQO1 KLHL1 MAPKAPK5

Column: 13059_2024_3318_MOESM2_ESM.xlsx-Table_S9-Unnamed_3
Genes (2190): ST3GAL6 SPC25 SLC29A1 MTA1 ECHS1 ENG HNRNPA1 AREG DHPS SYNGR2 COX7A2L MAPK14 GLUL PRPS2 ATL2 GRINA PTCH1 TOP2A MTHFD2 PSMA2 SRSF7 MDK NME3 MID1 SKAP2 ACAT1 CCT5 DHCR7 NNMT CTSH PSMA4 CD99 NDUFB1 CD14 MAP3K1 APOD CDKN1C SLC12A2 COX7B CELF2 BPNT1 GINS1 POLR3K POLR2D AURKB SDCCAG8 FDPS PKD2 ELF1 NUP98 ACO2 SMAD3 ADD2 NDRG2 TFPI ALDOA UGDH JUP KLK7 SNRPB CCND1 NMU CYP7B1 ICAM4 IDI1 ASNS CSTF2 COPB2 HSDL2 PNRC1 ASF1A BIK ACAT2 FBL SPTBN1 CYB5A CAVIN1 UGP2 ADORA2B NR4A1 HMBS MDM2 GMPPB FADS2 MRPS31 SGK1 SPAG5 PTPA MAPT DDX21 NUCLEOLIN SERPINH1 ITPA RFC4 SIAH2 MAL2 RAD51AP1 CMPK2 PPRC1 DBF4 LCK TNFRSF12A TNFRSF1A ACTN4 RAP2B GADD45G HAGH GOSR2 NCOA6 RANBP1 ACSL3 SHMT2 ABCE1 LY6E HADH IGFBP3 MNAT1 PSME1 CDH1 SOS1 NFAT5 PREP ARL3 ACAA1 UBA2 MTIF2 TUFM SPOCK1 ANKH PLA2G2A TIMM13 ARHGEF9 PABPC4 UQCRQ HSPA9 PPIF YTHDC1 NMT1 EXOSC1 TSPAN13 ZNF277 RAD54L SIGMAR1 CBX3 KIF1B FUS DCBLD2 CYP2E1 HSPE1 KYNU PGM1 CDKN2B SLC2A8 GSTO1 NPM1 INHBA EXOSC2 MYL12B TCF19 GSTM4 COL11A1 PERP PLXNB2 KCNN4 SERPINB2 SRPRB LGMN PGD KRT17 RNF11 FASN EFHD1 APP GAL RCAN1 SNRPA SUPV3L1 ID1 MCM2 NFKB1 EFNA5 HIBCH SAMHD1 P3H1 NF1 APH1A PAXIP1 MEST IL1R1 NRIP1 PAFAH1B1 MEIS2 BAG1 EIF4G2 INPP5F UROS AK4 PIM1 MCL1 NDUFS4 ATP5MC1 PMAIP1 TUBA3C DHRS7 CUL1 FOXC1 TENT4A PLOD2 GUSB SORBS2 UCK2 FDX1 DCP2 EXOSC9 KLK8 CNOT4 SDF2L1 ADH5 PML POLD1 USP12 CTPS1 RAB40C CNN3 PCGF5 DMC1 MRTO4 GMPS SPPL2A MTOR ENDOD1 PPT1 COX5B ANXA5 HDAC2 ABCA3 PPM1A DUSP1 CPT1A DHFR HDLBP CDK5R1 RRM1 EIF1 DOCK4 FOSL1 PKP1 VEGFA VCAN TUBA4A PCSK1N CDKN2C SOX9 SECTM1 CUL5 CPT2 ATP1B3 METAP1 GNB2 SLC25A3 GLRX SLC35B1 NUDT21 NDUFV3 EPB41L2 TAF6 LRP1 HUS1 ITGB2 RIT1 MARCKS B4GALT1 MRPS12 TNFAIP3 SLC25A1 ID3 DST USP18 H1-2 PRDX2 DUSP5 APEX1 WIPI1 CRIP2 NOTCH1 MEIS1 HLA-A DGAT1 PLK4 KRT8 TES PIK3R3 MCEE TM7SF2 COXFA4 TNFSF10 ETS2 RBM5 DIAPH3 PPP4C DAAM1 BCAT1 SLC11A2 HMGN2 ADAMTS1 S100A11 EDF1 PDK2 PSMD7 DAP3 PAK1 MVD RBPJ IRAK1 PRKAR2B CTSB CX3CL1 MMD SAP30 CA2 SMOX FJX1 TSG101 RASAL2 CD46 SMC3 CASP1 SSR3 RASGRP1 SYNCRIP CXCL12 IP6K2 VEGFB GPRC5B CD74 MCM4 NELFCD MAFF AIFM1 TIPARP KIF22 CRABP2 PDP1 EEF2 POLD2 KLF2 VDAC1 PROS1 NUP205 GABARAPL1 BATF MRPS15 ALDH3A2 SNRPA1 STAU1 PRC1 PSMD12 TP53 MYC IRAK2 NFKB2 PARP9 BRCA2 MALL MAPK13 CPOX ATP6V1E1 ISCU CNTRL ASF1B CKB TFAP2B CXCL2 HELLS ATP5PD KIF4A CLPB CCNL1 BHLHE40 ADM GRHPR SGCD SLC7A5 NOLC1 SNRPB2 PSME3 BACH1 EXOSC8 CDC20 PC CTSD GSN COX7A2 RIOK3 KMT5A PRELID3B BNIP3L RBBP8 KIFAP3 PKP2 SUCLG1 STARD3 P4HA2 CXCL3 SNAI2 PRPS1 RUVBL2 REEP6 SRM IARS1 IFITM3 CBX1 S100A10 EGLN3 CLDN16 SLC16A1 ADD1 SLC5A6 SCAF4 COL8A2 NDUFB6 AUH GPC1 WFS1 HPRT1 UBR7 TSPYL2 RAD17 DUSP4 PURA ESRP2 TRIM28 CKS1B SH3BP5 FAM120A SLC30A5 RAC1 ANXA2 SOD1 FZD8 TMEM50A ANXA4 DYRK2 GNAI2 LDHC RSU1 CHAF1A IDH3G RPA3 DECR1 MRAS INHBB MAPRE1 MDH1 CTBP1 POLR2I PSMD14 IL32 CSE1L BAX EIF2S2 LIFR GSTM1 JAK1 ACSL1 ZEB1 RAN POLE3 FBN1 DLC1 RNF19B PEX13 SMAD1 GYPC PFN1 STIL DLST WSB1 MT2A PDS5B CFB EFNA1 PHF7 CANX PSAT1 MAFB ETFB CCNF STARD4 TCHH CCND2 NDUFAF4 P2RX4 ACSS1 PSMB9 NDRG1 PSMB10 PRSS23 NF2 CORO1A BANF1 CLTB ATOX1 PUS1 CAV1 PRPF3 NMI AHR CENPN NCOA4 E2F2 TARDBP HERPUD1 SEC11A CASP2 ZBTB10 BCKDHB GPC3 WASF1 OPA1 LPCAT3 HMMR CEP57 IFI27 PTGDS ABCD3 ALDH18A1 PTEN DNTTIP2 ST14 CCSER2 ABCD1 TUBB ICAM1 NDUFA3 ISG20 SRC GAA CLCN3 BCAM CCNB2 REEP1 TPST1 RBL1 PLK1 MGP NFE2L1 SQSTM1 UTP20 BTG1 EPB41 CLU DEK PLAUR ATP6V1H COL16A1 TUBB2A KNTC1 COX6B1 LOXL1 CLIP2 PHLDA1 PSMB2 HSP90B1 CYC1 LSS KIF15 UPF3B SRD5A1 GEM SLC7A1 CADM1 RFC2 TCIRG1 PABPC1 WWC1 MXI1 PDLIM5 ATP6V1D LSM7 CDC34 PSMD1 ABR NDUFA5 ATP5F1B CCT2 MYH10 MRE11 ENO1 FSTL3 HPGD EIF1B ZMAT3 RAC2 GLS FASTKD4 APBB2 NUDT15 PES1 MAGEE1 UBE2D1 VWA5A PLIN2 DFFA WASL IKBKG CHPF2 WDR90 SCD NCAPH PRIM1 TRIP13 DCTN1 FBN2 SERPING1 ARID5B WWTR1 TGFBR3 SRPRA PSMC2 OXA1L TAP1 TKFC DUSP2 ATF4 RNF144B SDHA GSTZ1 AAAS NDUFC2 MAD2L1 SASS6 AQP3 BRCA1 NPTXR HINT1 SLC67A1 ARHGAP10 GOT1 THBS1 TNFSF9 UPF1 EIF4EBP1 RTP4 YWHAG DDIT4 SULT2B1 PPA1 CSAD SH2B1 TOPBP1 TGFBR1 TPD52 TARS1 ADRM1 PEX14 PSMA7 TANK NDUFV2 SLC25A5 NAB2 MAGI2 RND3 VAMP5 ITGB8 VDR DLAT HRAS CASP3 TRIM33 TNFAIP6 PGAM1 PTGES3 PTK2 CTSL RRP12 MKI67 ARPC2 PPARA SLC25A6 MGLL TPRKB SLC6A8 LALBA KIF20A KIFC3 METTL3 RBP4 FOSL2 DTNB RABEPK S100A13 CD82 CDK4 KLC1 CDO1 YBX2 CACNA1B NFKBIE RFC3 SCG3 MYBBP1A MTX2 CA12 ALDOC LRIG1 RRP9 ATP5F1E RABEP1 KPTN CAB39L NFKBIA TMEM158 ATAD2 ALDH1A1 SNRPD2 PSMC6 SSBP1 F2R H2AJ GBE1 SPDEF CAPZB G6PD AKR1A1 MRPL9 ESPL1 NADSYN1 NFASC BCL6 TIMM9 SCG5 EIF3D MLH1 FOXO3 RGS16 KRT19 SELENOW H2AZ1 CP ATP5F1C STIP1 JUN TAF9 BAK1 RAD21 CRYBG1 ALAS1 CDK2 LSM4 LOX EZH1 SCP2 EGR2 SMS MCM3 NME4 HDAC1 CXCL6 SLC23A2 APC PMVK TNFAIP8 HLA-E DR1 CYTH2 DHX16 GPI HMGCL NUPR1 ME1 OXSR1 ATRN OLFM1 GINS4 CROT CYB5R1 UFM1 MARK2 POLA2 TJP1 SRPK1 CACYBP SLC27A5 DDB2 ATP6V1C1 NDUFC1 KRT5 NCAPD2 AP3S1 CENPA SRSF2 PLA2G7 IMPA2 STOM PLK2 TPM3 SVIL DNM1L SP110 MARCO SFRP1 CDK5RAP2 M6PR PHLDA2 FUCA1 NUFIP1 IL17RB PAM TGFBI SLC2A1 B4GALT7 AMD1 PSMA1 PELI1 EHD1 PFN2 SUN2 ACTG1 MMP7 TNFAIP2 CXCL1 NTHL1 CDCA8 PICALM CNTFR PDCD4 FIS1 ATP5ME F3 CXCL8 IFIT1 MT1E GLIPR1 LAP3 DUSP14 HMGA1 PEF1 TNF HLA-C LAMP2 PLOD3 CRYAB CCT7 NAP1L1 PLXNB1 KIF5B POLR2C KLK11 CASP7 ZNFX1 ETF1 PITPNB WEE1 GRWD1 E2F4 GMPR2 YWHAE COPA CLDN8 SPCS1 GPX7 KNL1 CMTR1 DKC1 ZNF292 PTBP2 PA2G4 BST2 UCHL5 BMPR1A TKT HK2 DNAJB9 EMP2 TGFA CRLF1 CTNNA1 HSPA2 LEF1 ACADVL MRPS30 YWHAQ GPX3 TLR2 GCNT2 SLC25A13 STK25 NQO1 OGFR ATP5MC2 RDH11 ATP6V1G1 GAS1 TK1 NDUFAB1 CREBBP TMEM97 LGALS3BP NCOA7 UQCRC2 FBXO5 SLC25A17 ETV4 ARHGAP5 DEPDC1 PSPH C1QBP CUL3 ISCA1 MYO1E SLC25A4 TOB1 LRPPRC VBP1 CDKN1A FBLN1 MGST1 IGF1 PNPT1 TIPIN LMNB1 UNC119 TIMP2 RRAS S100A1 SLC6A6 MET ATP5MG MLLT11 EZR VAMP8 PSEN1 ME2 AGO2 CDKN1B RELA IFI35 NDUFB8 ABI1 ASS1 CRABP1 EFS TIAM1 TACC3 TIMP1 CANT1 POLR2K EIF4H ORC2 SERINC1 MED24 NDUFS3 PTGS2 DNAJB1 DYNLL2 SEMA3C LBR RNASEH2A NEDD9 COX5A LDHA CHPT1 TMEM45A GPNMB HSD17B4 LTA4H SAC3D1 CLDN7 PTPN1 HLA-DRB1 CDH3 YKT6 FBXW11 SLC16A3 DGKH SIRT2 PSMC3IP ARL2BP ANKZF1 CTTN STX3 NDUFS6 NR1D2 CITED2 COLGALT1 PSMG1 NDUFA8 B4GALT5 RHOA CDK13 TK2 PGRMC1 PRDX3 ETFA CIT PFKFB3 NFE2L2 PTCD3 STX4 TOR1AIP2 ENO2 LYAR MXD4 CCDC106 NDUFB4 TPI1 AGO4 FBXO34 FKBP5 ADD3 PHGDH SLC2A6 PARP14 BIRC3 PEX2 TFCP2L1 EIF4A2 TENT5A SLC25A28 WDR43 SATB1 ARL4A C1S TLE4 IMP4 KDM4B RAE1 EPHB2 VAPA SPARC ADAM15 PSMD13 MELK GSK3B TRA2B TTC39A TRIB3 CCT4 PCOLCE CYB5R3 LONP2 ERO1A MRPL23 DRAM2 SRD5A3 CASP4 GUCY1A1 ELF3 PCBP1 OAS3 FBXW7 UBE2D3 IL17RA PALLD SNX24 EFEMP2 MAPK12 TAF10 MXD3 HBEGF NDUFB2 ECH1 CDC42EP4 COQ8A CBR3 HSD17B11 IDH2 CLNS1A SERTAD3 SLC37A4 KPNA2 HSD3B7 KLK10 CTSS KIF11 WRAP73 E2F8 VDAC3 POLR2F PODXL TMBIM6 RHOG MYH9 STARD7 LATS2 HMOX1 PKM QSOX1 HSPA8 SNRPD3 AK3 XAF1 TNPO2 ERCC1 SDAD1 NR3C1 NCBP2 NFYC MYOF FH FDFT1 POP4 IL18 TXNL4A MAN1A1 NEDD4L IER3 CHEK2 CLIC3 ANPEP PLOD1 PMM1 MYBL2 BBOX1 TM7SF3 DAB2 ITGAV TGIF1 CCDC88A DPYSL3 TPM1 QDPR PDLIM1 TCEA1 CDC27 ARL8A EWSR1 CDC42EP1 VPS50 GMPR ASB13 IMPDH2 TSPO DNAJC3 NR4A3 CHMP1A PINK1 ANG IFI30 NDUFB5 NIBAN1 ATP6V0E1 ALG1 EEF1B2 FDXR NHERF1 RUNX1 IGFBP2 EIF3J NOP56 CENPF GNG12 CAMKK2 AVL9 E2F1 EMP1 CCT6A RAB1A TFDP2 RPN1 VHL PNP DUSP6 COMT RALBP1 PEMT CYB5B KIF18B COX10 IMMT PRMT3 IFNGR1 KLF6 EXOC4 IFIH1 CASP8 UQCRC1 UBE2C CELSR2 CAP2 PFKL OAT SF3B3 MXD1 PBK SLC19A1 IFITM2 IL6ST SPCS3 UQCR10 PEX11A PCOLCE2 UBE2N GCLC FYN LXN TM4SF1 NOTCH2 ATP5F1D ZFP36 USP1 EZH2 USP14 NOG ATP6V0A4 PLCB4 LAS1L SMARCC1 EIF2S3 PLPP1 DDAH1 PTX3 EPHX2 MPP1 GLA MIF DAD1 CENPM FXN TAPBP RETSAT NDUFB7 HNRNPU SDC3 ETFDH TFRC IFI44L GRB2 MSRB1 CEP250 ATP6V1B1 EDN1 NUSAP1 AK2 ARPP19 FEN1 EPRS1 PHYH ATG10 PPIA AFG3L2 PEX16 RHOT1 SYTL2 GSTM2 CD9 AK1 IGFBP6 WASF2 CCND3 ACADS FOS ATP5PO UNG LYN APOE HADHA GAPDH FBLN5 RACGAP1 TIMM17A ATP6V0D1 FKBP1A PSMA3 USP8 TALDO1 FBXO4 NECTIN2 STC1 OPN3 CSF2RA YPEL1 EIF4E JUNB CNIH2 NAA38 NCOA3 CCNA2 BTG3 APLP2 CCNG2 PLSCR1 TAP2 LIG1 FZD1 NECTIN1 PDK3 DSC2 GFUS CSNK2A2 ACACA PPIB CPQ VDAC2 BCL10 XPOT TUBGCP2 TEKT2 COX11 HNRNPR ATP2C1 ZC3H12A MRPS22 PCLO NPC1 AGL GALNT1 CNTROB CYLD CETN2 CALD1 SIAH1 COX8A MAPK8IP2 RAF1 PPP1CA PDK1 ACADM HSPB1 DDT ESR1 YIF1A ACSL4 RAD23B SHOX2 EGFR POM121 ECI1 MTRR CSRP1 KDELR3 SOCS3 PDHX MAST2 GSS PEX6 CBX5 CDKN2D UMPS PTPN2 SLC25A10 ATF3 HACL1 HTRA2 HMGCR XPNPEP1 ATP2B1 TPBG CBR4 FKBP4 CRAT SURF1 SMC2 OSTC MYD88 ATP6V0A1 GAB2 ALDH6A1 EBP PLA2G4A COX15 TIMM8B SF3A1 CTSV NNT DCK RBBP7 GABBR1 TAX1BP3 CTNNB1 GPX4 CPAP IDH1 UBAC1 HSPA4L FN1 PMM2 LAMB3 LAMA1 ELOVL5 ERCC3 PTPN6 ACAA2 PDK4 APOL6 LMNA HELZ2 MRPL34 TJP3 GNAI1 SGMS2 NDUFA6 CBL TSC22D1 BIRC2 AKAP1 EPCAM FOXC2 IER2 ARHGEF11 IFNAR1 FGF2 CLIP1 LSM1 GFPT1 WWP1 SLBP MPC1 H2AC25 ISG15 MYLK CXCL16 CDK1 GINS2 ISG20L2 SYNGR1 MGAT1 PGK1 ATP6AP1 NSD2 POLH NEK7 C1R TAF1C PPP1R15A ARRB2 NFIL3 NEFH CHPF NUP107 USP15 CD83 ATP6V0B PTTG1 TIMM50 PRKACA MCCC2 CDA TNFRSF21 RAD51C FOSB IFNGR2 SHC1 RFC1 SERPINB5 MSH2 HNRNPD GCLM PDLIM3 PPAN CCNE1 RBM4 NUP93 RBCK1 PARP12 ALDH9A1 CTHRC1 TXNRD1 BASP1 COQ9 ACSS2 CCL20 JAGN1 NOP2 AADAT TRIM25 COX6C EPB41L3 OGDH ITGB1 MPHOSPH10 DDIT3 FSTL1 ATP7A LIF RABGAP1L GHITM MCM5 PGM2 NDUFS2 HAX1 GLUD1 MAP3K20 RAP1GDS1 LITAF TAOK2 KLF9 IPO4 UCP2 SOCS1 SLC1A5 RAD9A CASP8AP2 PEA15 NASP CTSF WIZ BAG3 KHSRP RBSN CDK9 RPA2 DDX39A GOT2 RRM2 CDC42BPA CD2AP ATXN2 UBC MCM7 KDM6B ILF3 GALK1 CLASP1 MAST4 PAICS STAT3 ADAM9 LTBP1 WARS1 UBE2T TROAP CAMK4 H1-0 PVR EGR3 GNL3 EXT2 EIF2S1 CALB2 HNRNPA3 C3 STC2 B3GALT6 IRF2 PRDX4 RIGI MAOA HMGCS1 DPYSL4 GMCL1 PSMB5 DTNA TRIB1 CS STAT5A ATP5PF LDHB SMAD5 GCDH COL1A1 PGF PDIA6 PHF5A NDUFA1 MAP1B HMGB3 YWHAH IFRD1 ARFIP2 SPTAN1 MLPH ATP6V1F ARG2 HERC6 NKX2-5 KIF2A FZD2 FHL2 TST SREBF2 PIDD1 YPEL5 BLVRB MLLT10 B2M ERP29 BAIAP2 CDKN3 SLPI UQCR11 MDH2 HCCS COX17 ANO1 MMP14 LAMTOR5 DDX18 TIMELESS RNF19A HEXA NDC80 BIRC5 XPC JPT1 TARBP2 FKBP2 RBM14 PRKCA IRS2 GTF2H1 MADD AUTS2 TLE1 IGFBP5 MMS22L EEF1E1 ATRX CHKA CYP27A1 CHST12 EFEMP1 INSIG1 GAMT BUB1B ALDH2 SSPN IP6K1 NOC4L WDR74 CTH ARAF POP7 GNAI3 KRT18 SH2B2 NHP2 LMAN1 HMGB2 MRPL3 ACLY KLF5 DYRK3 HLA-F MYL9 PWP1 MAP4K3 DNAJA4 ABCC5 PEG3 MACROH2A2 SHE HDAC3 P4HA1 PANX1 TXN PRCP ATP5MF NSDHL PMEPA1 ASL BLCAP CEBPA RSL1D1 KLF4 ECI2 TTK NUMA1 CDKAL1 CEP192 ATP2A2 ACOT8 NUP58 ZNF639 GADD45A FAM162A POLD3 CREG1 PSMB3 NFIB SQLE NFKBIB IL13RA1 HMOX2 CLDN3 ITGA2 ACTB MMP11 GSTM3 SFN TRIM14 EPHX1 ABLIM1 KAZN S100A4 TLE3 BCR HLA-DRA CCNG1 HOMER1 CD59 DYNLT3 XBP1 EFNA3 PFKP ATP1B1 IGFBP7 ATP5F1A TMPO EXOSC7 F12 FADS1 ROCK1 SRI CD81 KIF20B HK1 POLR3G SRSF10 REL RB1 SELENBP1 TEAD4 BDH2 DNAJB4 NUB1 UPP1 ANP32E COL2A1 DDX60 IGF1R DNMT1 IFNAR2 SSB NME1 PRP4K MRPL35 CFLAR COL1A2 KLHDC3 TRIM26 IDS ADAR ANGPTL4 SLC25A11 ILF2 PDHB SPHK1 HSPA4 CDKN2A HES1 SYNJ2 NUP153 SEPTIN4 PSENEN PKD1 COL6A2 CENPE KLF10 TPM2 MRPS18B SLC31A2 HEXIM1 DTYMK GSPT1 CDADC1 TNNI3 OVOL2 UBE2L3 BID PSIP1 G3BP1 ERH TNNT1 SDC4 EIF3A MAPKAPK3 IER5 PRKDC NAMPT CHEK1 PAIP1 ARF4 RBP1 GLO1 CCL2 IFT88 ZC3H14 UBE2S STK38L H2AX PDAP1 NDUFV1 SAT1 PRDM2 ARF6 CDC5L LUC7L3 CSF3R ITGB5 STRN AP2S1 HYAL2 KDM3A MAP2K3 FABP5 ARHGAP29 SLC35B2 B3GNT3 POLR2J PSMD8 HLA-B AKAP13 BGN BPGM CSF1 DHRS3 RNPS1 PRNP GADD45B RPA1 SPOP GALE IRF9 ATF5 CDC45 MFSD6 MED13L UBE2L6 RTN1 PPP1R8 NUDT19 HSP90AB1 CSRP2 DCXR CTSC ABCB8 CALR ELOVL6 CXCR4 CTCF MCM6 SERP1 EGR1 STAT1 DONSON LONP1 IDH3B NQO2 TOMM40 CXCL10 JAG1 PRMT5 EVI5 DDAH2 SC5D PNN VPS4B ATP5MC3 LAD1 MYL6B BCL2L13 NPY1R MIX23 APLP1 PEX5 SUCLA2 ACP1 GSTK1 TPD52L1 HSD17B10 RBX1 NDUFS8 KLF7 SPR LGALS1 ARHGAP4 BSG FLNB OLFML3 CBR1 ITSN1 SPATA6 ALMS1 SLC20A1 TPM4 SCNN1A SET AMFR CRISP2 BIN1 SPSB1 PSMB8 OASL CASP6 KAT2A COIL MAP3K8 ALDH7A1 SDHC TNC NABP1 NIP7 CNN2 RCL1 H2AZ2 CD44 NDUFA2 LYPD3 PFKM PPP2R5B MGMT POLE4 CCL5 DLD CNP COG2 ALCAM ERCC4 HSD17B7 AHCY ELP1 SPINT2 ITGB4 SNN COX7C AURKA ORC5 MYBL1 EPHB3 CHRNB1 BTG2 GNA15 DCTPP1 NDUFB3 HSPH1 RXRB DUT TRIO LSM2 DNAJA1 PMP22 DENND5A SLC29A2 CDKN2AIP PRDX6 PRKAR2A NDUFA9 ACOX1 LCT SPRR3 ETS1 IGFBP4 FGF13 SCARB1 MVB12A ALDH1A3 EXOSC5 PMPCA NFYB NBN MRPL15 PHB1 PDE4B EIF2AK2 RNMT PRDX1 SLC38A1 IFI44 RHCG NOP16 FLOT2 RACK1 OPTN BUB1 TMEM176B SRSF6 SLC26A2 LAMC1 HSPA5 ZW10 CLCF1 TGIF2 CD47 EMP3 PSMC3 PCBD1 DNAJC1 PHB2 PSME2 PEX26 NCK1 CEBPG CFD UQCRB PSEN2 RRAGD SLC31A1 CPE ABCB7 PCNA SORD SSR1 ISOC1 DYNC1H1 STMN1 FLNA CAPG SUCLG2 DHCR24 ORC6 FERMT2 KIF2C ALAD DHX15 CALU SEC61A1 TPX2 YRDC FARSA RRM2B ZFP36L1 OSMR FGGY NDUFA7 WDR1 BCL2L1 SRF COX6A1 TIMM10 NKIRAS1 HPN NR4A2 DNAJC15 PSMA6 KARS1 IPO7 IRF5 SERPINB8 TOMM22 INCENP BCL2 MFN2 CEBPD CNBP RHOD BCAP31 RHOT2 SNRPG NAGK NINJ1 ADSL PTPRG SHMT1 DSCC1 ANXA1 TCP1 PDHA1 BCL2L11 COX4I1 UQCRH TIMP3 HR LGALS3 ATP5PB POR BTC PNPLA8 SERBP1 COPS5 ARPC5L WDR33 STEAP3 CSK TOMM70 SDHB SMC1A SMC4 ERRFI1 UQCRFS1 STAG3 HSPA13 NRP1 YWHAZ CAT MPZL2 SLC37A1 EXT1 CALM3 MPZL1 ERBB3 NDUFS1 TSN LOXL2 TCOF1 PNO1 PRPF31 XPO1 PHKG2 RIPK2 XIAP SH3BGR MTF2 TCF7L1 MAP3K11 UBE2E1 U2AF1 CLDN4 SRSF1 CDCA3 CDC14B NXT1 EIF4E3 GABARAPL2 ACTR3 SNRPD1 RORA TRAF4 PRIM2 ERBB2 UGCG EED VCL PTGR1 IRF1 CLN6 BLVRA PRDX5 NCBP1 MX1 VEZF1 SIRT1 ICOSLG STAG1 C2 PSMC4 PPP3R1 VIM NIN UROD NDUFS7 TNIP1 ING3 PDGFA SOX10 ETHE1 SLC39A6 DHRS1 CDC6 GGA2 MSRB2 XRCC6 LDLR RHOB SF3A3 MYO1C JMJD6 HDAC5 B3GAT3 MAP3K7 CKS2 BRPF3 DAP SLC3A2 RICTOR DLG1 SDHD MUC1 BUB3 MRPL11 KPNB1 HSPD1 CALML5 CDC25B RELB VPS37D MVK ACTR2 STX5 TF TOP1 HACL2 PTS PDLIM4 PEX7 KRT15 GMPPA DLGAP5 HIF1A HLA-DMA PCYT2 TUBG1 MGST3 CDC7 BCL3 RGS11 AGRN TYMS CEBPB

Column: 13059_2024_3318_MOESM2_ESM.xlsx-Table_S10-Unnamed_1
Genes (865): KCNH8 RPRM CXCL5 SNAI2 FTL TMEM158 GAGE2A CALD1 AARD MZT1 TNFAIP2 PMAIP1 BARX1 TM7SF2 SKIL SIM1 FILIP1 BTG2 C7 SMC2 XDH TMEM176B SOX11 KIF23 CDCA3 LMCD1 LBH SPINT2 RGS7 FOXP2 LAMA4 LARP6 ANLN POLQ AMTN APOLD1 FEN1 PPP1R15A MXD1 MCM7 RARRES2 CLEC2B ANXA2 GAPDH HLA-DQA1 DEPP1 IDH2 BMP7 HOXA9 ID1 MXRA5 TMEM213 MAP7D2 SIX1 IL32 CD44 PLAAT2 TUBB2B G2E3 PSMB8 IGDCC3 REV3L HDGFL3 RHCG PCP4 RACGAP1 GLRX NKTR ATF3 KRT6B SOX9 HELLS FJX1 DUSP2 SLC2A1 CLDN16 MBP KRT17 CCDC71L TUBB4B ENC1 TLE4 IFI44 KPNA2 TM4SF1 SLC25A6 GAS2L3 KLF6 SFRP2 FAM111B RUNX1 CKB SLC3A2 SLC8A1 ICAM1 CREG1 CDK14 SAMD9L LBR LDHA FOXP1 NEFL UBE2S HLA-DRA ESCO2 CXCL3 EXPH5 GPSM2 SAA2 HSPA1B CREB5 CDA S100A9 SGK1 EEF1A2 SLC25A37 MIPOL1 CDK1 VXN TIMP3 MAEL CSN3 FRZB PRRX1 NRARP NRP2 FDCSP CEBPA H3C4 H1-2 SFRP1 CLU DEPDC1B MAP1B IGFBP5 KLK7 CCNB2 LY6K RAD51AP1 PHLDA2 IER3 KNSTRN LURAP1L SCGB1D2 PRICKLE1 PTGER3 NDE1 RGS16 TRPM4 CKAP2L RGS2 FGF14 NALF1 FN1 INCENP GSTM3 CITED2 GREM1 LRRN2 MUCL1 IFI16 PDZK1IP1 SOD2 H2BC15 ZFP36 CTSC SPARC CMYA5 ADAMTS18 NUPR1 KIF20A CALML5 ANKRD36C SOCS3 KHDC4 CFB KIFC1 OAS1 CLDN6 DLK1 H1-1 H4C3 CXCL8 PYDC1 SCGB2A2 LRRN3 HSPA1A SGO2 VCX3B GBP1 SFN CCN2 EYA4 LDLR UCK2 GJA1 LRRC75A KLK6 GINS2 PLOD2 LAMC2 PDE4B ANGPTL4 SERPINB7 PABPC1 CCL28 HOXD8 ZWINT CLDN3 MND1 DIO2 SPTSSB BBC3 CDC25C FAM111A H1-4 ATP5ME HOXA10 MT1E SIX2 RAD51B ATP1B1 TCN1 COX6C TXLNB NCAPH H3C10 MAGEA4 TUBA1A CITED1 GBP3 DLGAP5 EDIL3 SOHLH1 CD70 COL4A2 MSMO1 SOX4 SACS CENPA DSCAM SCGB2A1 IGFBP2 FSCN1 NRCAM PHLDB2 BRCA1 CDKN1A RIPOR2 LSR IGF1 TUBA1C CRABP2 NUPR2 C5orf46 PBK EMP1 CADM1 ANXA1 ATP6V1C2 CIP2A QPCT SMC4 CSTA NR2F1 ANXA3 ATP6V1B1 PCSK2 SYT1 TNFRSF19 NPW LIMA1 DHFR S100A7 MYBL1 GAGE12H MGST1 PARP14 BPGM CALM2 RIMS2 LYPD1 CENPU CMPK2 CD109 ZNF117 CKAP2 EGR1 MTSS1 H2BC9 EFEMP1 C1orf105 ZFHX3 ZBTB20 CENPL HSPB1 IGFBP3 PRC1 CDC40 CTHRC1 FGF2 LPIN1 TUBA1B H2AC20 BUB1B RUMY4 CCNA2 ATAD2 RHOU SLC34A2 EPHA4 PCSK1N EGFL6 KIF2C HLA-DRB5 MGLL ARSD TACC3 RCAN1 FDFT1 ARHGDIB SKA3 H2AX TNFRSF12A S100A4 GABRB2 DSP C1orf21 HMMR TNFSF15 TNFAIP6 IRF1 LY6H RRP12 H3C8 TCIM BNIP3 INHBA ASF1B PODXL ADGRF1 NRXN1 COL9A3 HMGB2 SOBP PLCXD3 CRYAB MGAM2 ZEB2 RGCC STAT1 REEP4 GEM WIF1 ISG15 IFIH1 CDC50B PIMREG SBSN NKX3-1 ETV4 CDC6 FOS EBF1 CDCA8 FES APOE SACK1D S100A8 UBE2T NDNF PLAT DUSP1 HNMT PIM1 TFF3 MT2A PDGFC DLX5 TYRP1 ITPR2 UBE2C VPS13B COL1A2 PIF1 SAA1 PLAC9 PCLAF LGALS3BP FOSB GFRA1 SAP25 PGK1 PIGR MYC NTRK2 TSPAN8 DHRS2 CRYBG3 HLA-C FRMD4A CCN1 AQP3 IDO1 LRATD1 DEPDC1 FREM2 DTL SPON2 PTN CLSPN MELK GPI CEP55 GDPD3 FOXM1 LCN2 SCPEP1 GAS1 KIF15 CCNF SPAG5 EBF3 CAMK2N1 CEBPD IBA57 CENPF MYL9 SULF2 CST3 ADGRG2 RNASE1 COL2A1 BRCA2 EDNRB ZG16B MXD3 MNS1 TESC MFAP4 MAGEA3 ARL6IP1 TIAM2 PIP ATAD5 PUDP TMEM45A CD74 PRKX ALDH1A3 CHCHD10 TRAF3IP3 FDPS TMSB4X TUBA3C SDC2 TUBA4A CRABP1 C21orf58 ALX1 NMU RTP4 HMGCS1 TTN ECT2 BPIFB1 GCK MEIS2 LGALS3 MIER1 FERMT2 MECOM ASPM BRIP1 TMEM98 PLK1 SYNE1 EFNA1 ERO1A PRL SOX2 ARHGEF39 CKS1B RRM2 ACTA2 FBXO5 TROAP KCNMA1 SOSTDC1 LMO3 JUN H1-3 RSPO2 PLAAT4 EGLN3 EPCAM NDC80 DDC SAT1 H2BC11 H1-5 NEK2 TCHH CCNA1 TPM2 H2AC12 KLF2 PNPLA4 SLC16A3 PAX9 BOC CHI3L2 PNP KIF4A PSRC1 NCAPG FOXI1 CLIC3 PRPH SEMA3C CDCA5 NCAM1 PHYH HLA-A CCNB3 ESM1 SLC12A2 HYLS1 SQSTM1 DOCK4 TDRD12 MYBPC1 PLAUR OSR2 CELF2 NCCRP1 NCOA7 CCNL2 GTSE1 PCNA MARCO GNG4 KRTCAP3 BIRC5 ANOS1 DNAJB4 PRAC2 ADIRF H3-3B KLK11 SELENOW HILPDA MEIOB CCDC80 C11orf96 TNIK LHFPL6 GBP2 CDC25B GADD45A RARRES1 CLDN10 GPAT3 HSPA6 H1-0 IRX1 RBP7 PSCA TMSB15A GAL GAGE13 SVIL SLC4A11 BMP4 MYBL2 USP18 VCX3A GINS4 CDKN2D SMAD9 PTCH2 HES1 S100A1 CCNE2 CSF3R GDF6 RRM1 RCAN2 RDH10 SERPINB13 DST NUSAP1 CXCL2 GPNMB KIF11 PRSS23 TNNI1 HES4 COL4A1 PLK2 ARHGAP29 CCDC18 GADD45B CFTR MUC15 DIAPH3 AKR1B1 SAPCD2 BLM SPRR2F SMOC1 KIF18B ZNF385B PEG3 XRCC2 MX1 VEGFA NR4A2 TMEM100 CENPE CDC45 FBXO32 CXCR4 EMP3 ITPKC RND3 DLX2 JUNB GJB2 FANCI PKMYT1 VGF SDCBP2 TRDN CTSZ VWA5A RNF223 TIPE1 RNF152 DBF4 AKR1C3 SH3BP5 CCNE1 BST2 TIMP1 CENPW AURKA S100A6 GRIA4 BIRC3 COPS9 IER5L KLHDC7B MSLN WNT6 TYMS H2BC5 COCH CYB5D2 IER2 ELF3 KRT23 BUB1 CREBZF H2AC6 TXNIP ID3 PCOLCE CSRP1 TNFAIP3 SYCP2 KLK5 DDIT4 PRR11 PDCD4 HLA-B RBP1 TCF4 FAM107B NDUFB1 CKS2 MIS18BP1 RSPO3 HLA-F RHOB CEACAM6 NCAPD2 H2AC25 STAT3 PTTG1 TTK HLA-DPA1 KIF22 FABP5 NDRG1 SKA1 C1S MSC NFKBIA SLIRP PHLDA1 CDCA2 ARGLU1 ZFP36L2 POMC CTSH MXRA8 SLITRK6 LY6D ZNF850 CDKN3 TSPAN13 MEST AURKB AREG PGGHG CHI3L1 MAL2 CENPM FOXC2 HERC5 NPAS4 MESP2 SAMD11 ADM MAD2L1 NAV3 SP9 AMIGO2 LYPD3 RAX ARHGAP11A MESP1 MGP PARPBP PI3 LMNA LRMDA TNFSF10 ARLN TSHZ2 SPC25 IFI6 HSPA5 RIC3 TNNT1 DEFB1 SLPI MCOLN3 OLFML3 ZBTB10 S100A11 DICER1 CSTB CD24 KRT16 COL6A2 IER5 TPX2 ITLN2 FOXC1 AKR1C2 MT1X RAD21 ODAM SERPINH1 ID2 RSAD2 AGT CDCA7 BTG1 ESR1 CCL20 MDGA1 PAGE2 PSMB9 DIRAS3 HERPUD1 APOD FAM237B NUF2 CARMIL1 PPP1R1B CDK6 AKAP12 ORC6 CLDN8 N4BP2L2 SCD SGO1 KRT19 MKI67 KIF14 FMO2 KIF18A EXO1 TOP2A TRIM24 RORA UPP1 TEX15 TNNC2 NLRP7 PDGFRA TK1 RFLNB MID1IP1 HOXA11 ID4 POSTN TCEAL7 QDPR CTSS CD14 CYB5A HLA-DRB1 VIM IFI27 CP ARL4C MAFF CD99 CTTNBP2 C19orf33 LMO4 MCM10 TKTL1 KIF20B DAPL1 VNN1 CALB2 SERPINF1 BNC2 KIF5C ETV5 COL3A1 KRT7 NR2F2 GATA3 TPM1 IFIT1 IFI44L STC1 AHNAK2 SELENOP FAM9A LEMD1 DMKN LAPTM4B FANCB UBALD2 MMP7 ABCA4 DCAF13 HJURP IFITM3 KNL1 GPRC5A PITX1 CCNB1 CDC20 ANP32E S100P E2F1 SLC38A2
